Paper: PMC7155774
Source: Rummagene, which extracts columns of genes from supplementary tables. Genes are given as human symbols even where the study used another organism, and not in the table's order.

Column: fmed-07-00085.nxml--Cytokines
Caption: SLE patients. There was an inverse correlation between serum IL-21 and DN B cells (**Table 4**)  Correlation analysis for serum cytokines and DN B cellsIFN-alpha2IL-6IL-2IL-21IL-7IFN-gammaIL-12p70IL-15IL-17ABCA-1IL-10TGF-beta
Genes (8): CXCL13, IFNG, IL10, IL15, IL17A, IL2, IL6, IL7
